Paper: PMC4302669
Source: Rummagene, which extracts columns of genes from supplementary tables. Genes are given as human symbols even where the study used another organism, and not in the table's order.

Column: cam40003-1185.nxml--Gene
Caption: Table **2**  Genes present in the ME001-C2 tumor suppressor-1 MS-MLPA kit and frequencies of promoter hypermethylation (cutoff 15%) in 200 OPSCC patients divided by HPV statusHPV-positiveCDH13DAPK1RARBTIMP3CADM1CHFRTP73APCESR1CDKN2BCDKN2AFHITRASSF11MLH11CASP8PTENHIC1CDKN1BVHLCD44BRCA1ATMGSTP1BRCA2
Genes (22): APC, ATM, BRCA1, BRCA2, CADM1, CASP8, CD44, CDH13, CDKN1B, CDKN2A, CDKN2B, CHFR, DAPK1, ESR1, FHIT, GSTP1, HIC1, PTEN, RARB, TIMP3, TP73, VHL
